Paper: PMC9081202
Gene lists read by software from the paper's tables and supplementary files (Rummagene). Names were converted to human gene symbols, whatever the organism studied; row order is not kept.

Column: v1.xml-Table_1-Unnamed_0
Genes (9): DGKZ, TNK2, GCK, STK11, MADD, MAP3K12, CDK13, ILK, RIPK1
